Paper: PMC6054670
Source: Rummagene, which extracts columns of genes from supplementary tables. Genes are given as human symbols even where the study used another organism, and not in the table's order.

Column: 41525_2018_58_MOESM2_ESM.xlsx-Table_S3-Table_S3_Genes_contained_within_the_Comprehensive_Cancer_Panel_and_Custom_NET_Panel
Caption: Zealand patients along with matched normal tissues. For overall study make-up, see Supplementary Fig. **S1**  Supplementary Tables
Genes (624): PPARG, SLC45A3, JAK2, KDM5A, ARID3A, NUP214, ATRX, NBN, TLX3, FGFR4, PIM1, RUNX1, NTRK2, MLH1, PAX2, MECOM, MTUS2, GOLGA5, TCF7L2, IKZF1, MITF, SH3GL1, TAL2, SETBP1, MYCN, ERCC1, SETDB1, HIP1, GMPS, ELL, USP6, ASXL1, FANCA, PLK1, DDX5, HSD3B2, MSH6, POU5F1, NCOA2, RET, ZNRF3, P2RY8, HLF, SDHAF2, ITK, JAZF1, SDHA, GAS7, ARHGAP26, YY1, BMPR1A, MLLT1, CSF1R, MNX1, HOXC11, SFPQ, HSP90AA1, MED12, HOXD11, RALGDS, TET2, CYP1B1, ATF1, SF3B2, HOXA13, CBLB, HMGA2, POU2AF1, MET, DUX4, TCF12, FOXL2, SLC34A2, H4C9, PAX3, BUB1B, CDK8, NKX2-1, BCL6, PDCD1LG2, DDIT3, SMAD2, EPHA6, MAD2L1BP, EXT1, HOXC13, LHFPL6, AXIN2, PAX8, RAD21, CBFA2T3, SET, KRT17, BCL2, MAX, BRD4, HERPUD1, PRKAR1A, FGF23, SEPTIN9, PPP2R1A, KTN1, TENT5C, CBFB, CAMTA1, TPM3, PBX1, COL1A1, ERBB4, TFG, AKAP9, KRAS, IDH2, TRIP11, KMT2A, FCRL4, EGLN2, ERCC2, TCEA1, NCKIPSD, KLF6, EPCAM, PDGFRB, GNAS, MN1, LCK, MRTFA, NTRK3, SMAD1, MUC1, WIF1, TET1, FKBP9, EZH2, BCR, PDPK1, TFEB, MRE11, EP300, ARID5A, SETD2, NCOA4, TOP1, PMS2, CHIC2, ZNF384, LASP1, ZRSR2, ARID1B, GSTM1, MCL1, TSHR, BRCA1, KEAP1, ARHGEF12, RUNX1T1, RRM1, NOTCH4, SMAD3, MYB, SDHB, FLT3, PAX6, FANCC, OMD, HOOK3, MLLT6, MAF, TERT, DDB2, CDX2, CNBP, MAP3K8, NOTCH1, DAXX, CDKN2B, APC, AFF4, SPECC1, TFE3, SRSF2, ERCC4, HNF1A, SRD5A2, PAK5, SBDS, WDR33, FUBP1, MSN, ECT2L, IDH1, FHL1, CRTC1, CDKN2A, PTK2B, SDC4, NR4A3, CHD6, ACSL3, DDR2, AFF1, MAML2, ARAF, BCL11B, UBR5, NUP98, FOXC1, NOTCH2, RANBP17, CDC73, RARA, ARNT, MYC, EWSR1, NUTM1, LIFR, RHEB, CMC4, SF3B1, TMPRSS2, CCNB1IP1, SMARCB1, CDK6, PLAG1, HEY1, SSX2, PBRM1, RBM15, FANCD2, ATP1A1, TAL1, SMARCA4, CYLD, MDH2, PHF6, RNASEL, CDKN1B, ASPSCR1, BRD3, FOXO1, KDR, ZNF717, SS18L1, GOPC, CD74, NF2, SEPTIN6, CARD11, TAF15, KCNJ5, PDGFRA, ATR, GNA11, PSIP1, TSC2, AKT1, MAP1B, XPA, FGFR3, OLIG2, PTPRD, PER1, ZNF521, ERRFI1, IKBKE, FOXO4, BCL11A, ARID1A, CRTC3, JAK3, FNBP1, PRF1, PRKDC, MAFB, NONO, SSX1, CEP135, NPM1, ZBTB16, MLF1, MDM2, FOLR1, GNAQ, FOXO3, VHL, SEPTIN5, SS18, POT1, UTY, UNC13D, RAB35, FLCN, ETV4, SUZ12, STAT5B, ACKR3, DEK, MUTYH, STK11, AMER1, PDGFB, SDHD, SDHC, TOP2A, TPM4, SMO, AFDN, GATA1, PRDM16, LYL1, MPL, CCND2, HOXA9, NUTM2A, CEP43, BRAF, DICER1, ERG, NACA, SMARCE1, NFE2L2, NTRK1, ELAC2, TNFRSF14, LTBP3, IL6ST, PALLD, ERBB3, TPR, NSD3, HECW1, ATP2B3, CDH11, MYH11, NFIB, FGFR1, CBLC, ARID5B, NT5C2, AKT3, PTCH1, NSD1, MYH9, NUMA1, CTNNB1, STX11, BLM, KAT6A, MSH3, EXT2, FLT1, ETV5, MAP2K4, PRRX1, TFPT, ABL2, FBXW7, TRIM24, ZMYM2, PAFAH1B2, CCND3, PCM1, ARID4A, ERC1, EIF4A2, FAS, KLK2, TMEM127, TYK2, KIT, TTL, WT1, AXIN1, ETV1, U2AF1, WDCP, PTK2, RAF1, TNFRSF17, XPO1, BCL9, ELK4, CHEK2, ARID2, MAP3K1, ELF4, H3-3B, FSTL3, MTOR, GUCY1A2, FUS, NRAS, PTPN11, CLTCL1, HNRNPA2B1, ACSL6, FEV, FH, BCL10, YWHAE, RAC1, CDH1, ZNF668, PCSK7, LMO1, PDE4DIP, LPP, RMI2, EPHB6, MYOC, LRIG3, ABCC6, SMAD4, ABI1, ATM, FCGR2B, CDK12, TRRAP, BTG1, CEBPA, CCDC6, DDX10, ATIC, MLLT11, XPC, MEN1, NFKB2, MLLT10, KMT2C, MSH2, PHOX2B, CHEK1, TFRC, CRKL, PRDM1, SYK, LTBP2, PAX7, STAG2, TNFAIP3, TP53, PTEN, ERCC5, CHD5, CDKN1A, ABL1, TCL1A, PIK3R1, RPL22, GALNT3, MYCL, IL21R, MAP2K1, GPHN, FANCE, SOX2, TGFBR2, EPHA10, BAP1, NDRG1, PALB2, CDK2AP2, COX6C, RAD51B, GPC3, THRAP3, CACNA1D, RPTOR, KIAA1549, FHIT, FOXA1, PATZ1, BLID, CDKN2C, CDKN2D, EPS15, EGLN1, KNL1, BRIP1, FANCF, CCND1, OPTN, CBL, STAT3, ETV6, NF1, ROS1, LCP1, PIK3CB, KDM6A, DDX6, SRSF3, SPEN, GLMN, RPL5, CREB3L2, SRC, REL, CDH6, CD79A, TCF4, CREB1, VTI1A, RABEP1, LRP5, KDSR, EPHA3, CNTRL, IRF4, FKBP1B, RNF43, LMO2, NSD2, NCOA1, KAT6B, TLX1, KL, MLLT3, CIITA, RECQL4, AKT2, PTPRC, AR, TRIM33, HOXD13, IGF1R, ZNF331, GATA2, ARID4B, CANT1, PMS1, KMT2D, SRGAP3, KIF1B, CHN1, MDM4, MTCP1, FOXP1, IL7R, CIC, SNX29, PIK3CA, BCL3, RAP1GDS1, STXBP2, WWTR1, MSI2, STIL, CLTC, PML, AURKA, FIP1L1, EML4, SSX4, SYT1, NOTCH3, SOCS1, MALT1, PICALM, CD274, AIP, CASP8, ERCC3, SUFU, TBL1XR1, CHCHD7, RPN1, FGFR2, CREBBP, PRCC, ERBB2, BCOR, BRCA2, NUTM2B, ALK, MAP2K2, WRN, AFF3, RHOH, SH2B3, FLT4, RB1, SARDH, TSC1, KDM5C, DNMT3A, JAK1, HRAS, GATA3, CRLF2, TRIM27, CLP1, TCF3, EPAS1, NIN, HMGA1, EVI5, FBXO11, CARS1, MYD88, EPHA5, CREB3L1, HSD17B3, CNOT3, FLI1, WDR36, HOXA11, EGFR, IL2, CCNE1, ALDH2, CDK4, PAX5, BCL7A, ELN, RICTOR, HSP90AB1, MC1R, EBF1, BIRC3, JUN, CD79B, KIF5B, WAS

Column: 41525_2018_58_MOESM2_ESM.xlsx-Table_S5-Unnamed_1
Caption: Zealand patients along with matched normal tissues. For overall study make-up, see Supplementary Fig. **S1**  Supplementary Tables
Genes (43): ARID1B, TGFBR2, RAB4B, ELN, BRIP1, ECT2L, CHD6, FUBP1, ATIC, VHL, BRCA2, YY1, CLTC, FGFR3, MECOM, HOXD11, CIC, RET, BCR, PBRM1, SYT1, BCL11B, TP53, VTI1A, MEN1, CHEK2, TRRAP, PAX6, JAK2, PTEN, ATRX, CLP1, CTNNB1, PCM1, BCOR, SMAD4, XPC, EGFR, MSH2, DAXX, NOTCH2, CLTCL1, FLCN

Column: 41525_2018_58_MOESM2_ESM.xlsx-Table_S6-Unnamed_1
Caption: Zealand patients along with matched normal tissues. For overall study make-up, see Supplementary Fig. **S1**  Supplementary Tables
Genes (57): ATR, SMAD2, ZRSR2, BAP1, BUB1B, MEN1, MUTYH, THRAP3, RNF43, AKT2, SDHA, JAK2, NBN, MYC, AFF4, ERBB2, KDM5C, CBLB, RET, XPC, PMS2, KMT2C, PMS1, BRIP1, ALK, PBRM1, SPEN, APC, SMARCE1, PER1, ATIC, ERBB3, MRE11, SMO, BIVM-ERCC5, ATM, WRN, ERCC4, CRTC3, PDGFRA, BCL11A, STK11, NUP98, DDR2, GPC3, KIT, FLT3, EP300, MECOM, FLT4, TSC1, CDH1, MSH3, TSC2, PIK3R1, NOTCH2, NOTCH1

Column: 41525_2018_58_MOESM2_ESM.xlsx-Table_S7-Unnamed_1
Caption: Zealand patients along with matched normal tissues. For overall study make-up, see Supplementary Fig. **S1**  Supplementary Tables
Genes (8): PRDM1, CREBBP, TSC1, CHD5, ATM, ATIC, SPEN, SETBP1
